Paper: PMC1395315
Gene lists read by software from the paper's tables and supplementary files (Rummagene). Names were converted to human gene symbols, whatever the organism studied; row order is not kept.

Column: 1476-511X-5-1.nxml--Gene_Symbol
Caption: with the known polymorphism and its effect on homocysteine level has been listed (Table **4**)  An exhaustive list of Gene polymorphism studies that have reported to affects the plasma level of homocysteineMTHFRCBSMTRMTRRMATTYMSCTHGCP II/Folh1RFC-1eNOSTC IIAPO EPAI-1F2Factor V
Genes (9): CBS, CTH, F2, MTHFR, MTR, MTRR, NOS3, SERPINE1, TYMS
